Paper: PMC12046494
Gene lists read by software from the paper's tables and supplementary files (Rummagene). Names were converted to human gene symbols, whatever the organism studied; row order is not kept.

Column: INZ2-20-485-s001.pdf-1-MSY
Genes (6): PNP, SMO, VAV1, SLC35B2, KITLG, PRSS3
